Paper: PMC9664138
Source: Rummagene, which extracts columns of genes from supplementary tables. Genes are given as human symbols even where the study used another organism, and not in the table's order.

Column: can-22-0948_table_s2_suppst2.xlsx-ctp_ensembl_gene_clean_genemutf-Unnamed_1; can-22-0948_table_s2_suppst2.xlsx-ctp_ensembl_gene_clean_genemutf-Unnamed_2
Caption: Click here for additional data file
Genes (145): WWTR1 PTPRD FOXA1 BRIP1 BRAF NOTCH1 HMCN1 RAD51D PRDM9 HNF1A ROS1 NOTCH2 NF1 EPHA3 USH2A KDM5A KRAS MEN1 KMT2D SETBP1 NOTCH3 APC FLT3 MSH6 CCR2 BRCA1 MET ATRX HGF FGFR4 STK11 DROSHA ID3 ERBB2 PTK2B NTRK1 CSF1R PTCH1 NOTCH4 NFE2L2 TSHR EPHB6 EHMT2 ATP10B AGO4 MST1 TTC5 KDM6A PDGFRA PRMT6 KDM4C PIK3CA SETD2 KCNQ2 KDM4D ROR2 PIK3R1 RB1 PIWIL1 PGR RNF43 NTRK3 KIT GLI1 TP53 CASP8 MUC4 GPRIN2 CREBBP LRP1B AMER1 MYT1L NSD1 KDM4A CARD11 BRCA2 TTN AXIN1 PDGFRB TET2 SAAL1 EPHA10 ARID1A PMS2 KDR FER1L5 PRDM14 ERBB3 PALB2 ATR XRCC3 POLI PRDM1 GLI2 RET PRDM2 KMT2C NKAIN4 MYCL ATM ERBB4 MUC17 JMJD1C EP300 APOBEC4 APOBEC3F DOT1L GNAQ KDM3A DNMT1 AURKA ASH1L MUC16 LATS2 FAT4 GLI3 MED23 TSC1 GATA2 EGFR NCOA3 SMARCA4 MLH1 TNFAIP3 TGFBR2 ITPKB NEK10 ARID2 ADAR CSMD3 MUC5B ARID1B DSPP LRFN4 SMYD3 AFF2 CDKN1B KEAP1 MAP3K1 APOBEC2 ATN1 LLGL2 NCOR1 ALK COL18A1

Column: can-22-0948_table_s8_suppst8.xlsx-Table_SY_LungPDX-Supplementary_Table_S8_LUSC_Template_Genes
Caption: Click here for additional data file
Genes (1075): ABCC3 DLX6 SLC7A11 GDF1 SLPI FAM184A LIN28B MUC4 LEFTY2 CPA2 P2RY2 FOXJ1 RDM1 MAFG SH3TC2 NEFM CDSN FAM3D SEMA3B KCNH8 MYCN IGFBP2 GPC6 LORICRIN SCN9A PTPRZ1 LCE3E KRT16 ASNS INHBE ALDH3A1 MLPH GSTM3 LIN7A PRPH CASQ1 RASSF9 VWC2 HNF1A HOXD10 MROH6 RP1L1 PPP1R3G CATSPER1 EPHA2 PTHLH ANKK1 MEGF9 UGDH PLEKHF1 GAS2 AGR2 UNC13D CWH43 SLC6A2 TESC FADS6 MYOZ1 CYP27A1 MSI1 RHOD RIPPLY3 SLC22A2 SLC18A3 SLITRK6 NKAIN2 SBK1 CD274 SPNS3 PRAME MYT1 TEKT2 GALNT5 GSR ST6GALNAC2 RAB38 NKAIN1 ERN2 KCNK5 INSYN2A ABHD4 SULT4A1 KCNJ3 GPR153 AMZ1 NANOS3 ENTPD3 KCNN4 SH3BP5 GALNT13 CACNA1B ITLN2 OTOP3 C8B CIMIP5 MUC2 ICAM1 TEX19 FSD1 CYP3A5 TMEM40 STARD5 PPP1R9A MPPED1 TMPRSS2 MYCL B4GALNT1 C19orf33 ZNF738 FBXL13 KRTAP4-1 MAGEA9B FOXA1 VWA2 IFNE PTGS2 ACKR2 DGKG FST SCGN EVA1A IL1R2 CAPS SLC10A6 FUT9 CRABP2 AQP12B RORC KIF25 C9orf152 EPS8L3 GRIA2 NRCAM MAB21L4 ADAM19 CT45A1 VSIG10L ZMAT4 FABP5 CYP24A1 PROM2 BMP7 CLIC5 KL RGMA MIA SELENBP1 BRINP3 TM4SF1 CKMT1A KIF5A S100A14 RGL3 CCDC190 ENO3 PGLYRP4 BDNF ACSL5 SLC38A4 FAM153A TUFT1 IL25 WNT2B SERPINB7 CHIA STMN1 FXYD3 SLC35G1 PIP LYPD2 SPSB4 SLC4A9 GJB5 TRPM5 ARHGAP29 PGLYRP3 RHCG DUOX2 PTPRH S100A16 VPS37D ENHO FMN2 MRAP2 BNIP5 GSTA1 GPR37L1 SCN2B CCSER1 ALOX12B TAC3 TALDO1 SMAD9 PLA2G12B SHH TBX6 LYG2 SAMD12 MAP1LC3C KIAA0319 ST3GAL5 HLF RHBDL2 CAPN13 KCNH6 CDC20B ADAMTS14 OSGIN1 RIMKLA MT1X LGALS7 ALDH7A1 BDKRB2 TNN PROX1 CTXN1 HOXB1 MAP7D2 DRAXIN CHST10 SOSTDC1 ARL4D PCP4 ATRNL1 RAC2 TMEM229B SLC8A2 PITX1 CPM GRHL3 CRB2 WNT1 DNM3 HIF3A ZNF114 ZBTB7C GRIN2C WASF1 SPRR3 LRRIQ1 OR11H4 P2RX2 KPNA7 TMPRSS11D MPP3 CYP4F22 MCAM ZNF385B RP1 SMOC1 HMGB3 SLC22A11 MALL MEX3A EPS8 MELTF TSPAN12 BDKRB1 CCBE1 RBP1 COCH SCIN VEPH1 METTL27 SNX31 TGM5 ART3 MAP2 GDPD5 SRRM3 SBSN IL32 CCDC38 RBP7 SPDEF ABO DMRT2 SLC34A2 TPH1 PTX3 SCN8A ABCA3 FBXW12 TMEM154 IL36G CPB2 IL1A SLC38A8 LIPH POU3F1 OXGR1 MAST1 CBS PLCB4 PLEKHN1 TUBB4A GARIN1B AGRP APOB LETM2 ZIC5 LCN2 SCN4A SPRR2F ABCC8 SLC7A2 FGF13 ZNF185 DHRS9 VWDE TNS4 TFF3 GCLC CHRNB4 NUTM1 PACSIN1 GPLD1 DNAAF6 SYT15 NR0B2 CLUL1 DSC3 PGCKA1 PARD6A LYPD3 SCARA5 SOX2 PANX2 PRSS22 LGALS1 PTGER1 KSR2 LEP KRT27 KRT40 MNX1 CT55 PNMT HES5 ASB2 TLCD3B SLC26A5 RAET1L KEL CD177 CACNG4 CELSR3 RCOR2 CAPN14 IL36RN IVL SYT13 RPS6KA6 TMEM74 SEMA4B DLL3 SYNDIG1L FBN3 RASL11A ALDH3A2 RADX PLCH2 TMSB15A ATP2C2 SLC16A12 SPRR1A ULBP2 LCE3D NKX2-4 UCN3 IL31RA TRIM7 POPDC3 KCNK9 SLC6A11 COXFA4L3 CCK FAT3 THEM5 ATP2B2 SOX6 TAFA3 SLC2A12 CFAP144 ICAM4 UTS2 ICA1 SH2D5 SFRP5 NAT2 PAGE4 ACTL6B PLAAT1 GCNT3 TXN TCERG1L TSPEAR PIR NRSN1 SAXO5 CACNA2D1 GRB14 VGF GPR88 HOXB9 ADGRE5 EPHB3 UGT2B11 CAMK2B B4GALNT4 MPP4 CST5 CPNE6 GHRH CLCA2 CRIP3 AQP3 PHF8 DUSP4 NSG1 ASCL4 TF MYO3A NPPA FOXA2 DEGS2 ZSCAN1 FGFR3 KRT83 ABTB2 ADAM11 XDH HOXC8 BPIFC CKMT1B CCND1 FAM25A LCN10 TFAP2D SLC22A25 ZC3H12A TM7SF2 DEFB1 GRIK5 NQO1 SPRR2A TMEM79 MB SLC6A12 LINGO4 KCNU1 ATP1A4 DOC2A ABHD1 IL17REL SNCB FBN2 SAMD9 GALNT14 TTC22 SLC16A9 SLC29A4 GJB6 BEX1 MYOD1 QRFPR PLEKHB1 SERPINB1 RIT1 PIPOX ERAP2 GGTLC1 PLSCR2 C11orf16 PRL CHODL FGF12 FOXD3 BCL2L10 KCNMA1 SOX21 NXPH3 KIAA1549 ABCA12 CNKSR2 CFAP251 TMEM255A ADTRP GCNT2 HOXB8 GRIK4 BANK1 PRSS27 LGI3 PPM1E CITED2 ARHGEF4 TNFRSF10D ARHGAP33 ABCB6 NMU EVPLL BRINP2 PDZK1IP1 ARHGEF26 SAA4 KCP HS6ST2 CPLX2 FAM90A1 C10orf62 SFTPD TMEM116 TAGLN3 EPS8L1 FRRS1L MYEF2 WNT9A CARD11 APOC4 WIPF3 ABCC6 UGT1A9 MAP1B MKRN3 CAMKV SV2A C9orf43 IGFL1 DMKN SLC45A2 GJB4 TNF BMP5 PCSK1N FOXE3 RAB27B MUC20 CEL CLMB KLK7 DEFB103A GABRG3 AKR1C3 NOS1 SLC9A2 STOX1 FOXI2 GPR87 TGFB2 CYSRT1 DLX1 DCT PLAAT2 KPLCE AKR7A3 LRRN4 YBX2 C8orf34 HOOK1 IGFBPL1 RASGRF1 PTGR1 ZNF280B CACNA1A EHF SACK1A GNA15 SCGB2A2 NAMPT KRT78 RHOBTB2 ALPP ONECUT1 LY6K NDRG4 PIANP DES GGT7 GPR63 RAPSN RTBDN MMEL1 DEUP1 AICDA COX6B2 INAVA HCN4 LFNG PLA2G4D NBPF4 HFM1 ZNF750 SLC22A9 OR13A1 VSTM2L QPRT GSDMC NOSTRIN CYB5R2 PRSS21 WNK3 MTMR7 RNF168 CLU HSPA2 CLDN16 HOGA1 KRT10 SSX2 CIROZ CCNJL MYB NEUROD2 CA10 TRIM16 PTPRR SLC6A14 PGD ADGRV1 NGB DIRAS2 VASH2 IL1RAPL2 SFN CLEC4M MOGAT2 SCGB3A1 WWC2 SERPINB5 SULT2B1 LAMC2 PRKX RBP2 PRDM13 FOLH1 CA3 FGF21 TMPRSS4 CYP4F2 TESMIN FILIP1L LTB4R2 SLCO1B3 LRP8 TAT KNG1 DACT2 COL25A1 PPP1R14D WNK2 MPZL2 BCL2L14 CBR3 CXXC5 AQP5 CYP1A2 SH3GL3 BSN OVOL1 SPINK13 COA6 RAB3B CLIC2 SYDE2 EPHA6 ACP7 CALB2 FBXO2 VAV3 HS6ST3 FAS WNT7B OTP EREG SYTL1 SH3RF2 GAL3ST3 ADRA1B ABCA4 FUT3 TMPRSS9 KRT8 NEUROG1 KRT13 FAM174B SPTLC3 CRYGS TCF7 ZG16B MAGEA6 KRT15 NECAB2 CLDN20 CABYR KRT12 SLC4A11 ATP2B1 S100A4 S100A7 SORCS3 APOC1 ATP6V0D2 PHGR1 CNIH2 APCDD1L ROR1 ZBED2 PPP1R1A UBL4B TMEM156 FBXW10 FGL1 HAL ARHGEF35 GPD1 ABCC2 TNNC1 NCCRP1 KRT4 USH1C BCO2 SYP PDX1 ALDH2 SLITRK5 FAM178B ADAMTS19 CALML3 WNT4 TRIM72 NEFL FAM222A C20orf141 ST8SIA2 AXDND1 ARSF B3GALT1 ZNF711 FOXE1 EXOC3L4 TENT5B NTNG1 PODXL2 RNFT2 DLX5 NPY4R ZIC3 SPMIP8 PAPLN TRHDE MUC16 CYP11A1 CGA PCDH10 DCHS2 TERT BEND4 A2ML1 EPHA10 WNT11 NWD2 MTARC1 HES6 DNAJC6 SLC2A6 TMPRSS3 ANK1 ITGB6 PPP2R2C DSG3 ST6GALNAC1 SIM1 DMRT3 TACSTD2 LRIT2 G6PD SPAG17 ADORA2A RAPGEFL1 DNMT3B AGXT SP6 KCNJ11 DPYSL2 LCN15 MYBPC2 ME1 FAXC RAB42 SH2D6 POMC PRTG RIN1 ELAPOR1 FOXN4 SERPINA12 CHRNB2 SLC39A8 AKR1C1 HCAR1 XKR4 TRIM29 APOBEC3B VIPR2 HSPB3 TMPRSS11F SOX15 BPI HPGD EMB S100A9 ICAM5 IL38 LRP2 PERM1 ADGRG2 COL21A1 GDPD2 SOWAHA VEGFC RAET1G CXCL2 ABCC5 HEPACAM2 DRD5 MAP3K15 TXNRD1 GOLGA6L1 SERINC2 BEAN1 UCHL1 PKP1 HOXD11 CRYBG2 GSTA2 PDIA2 HS3ST6 RAPGEF3 C10orf90 LY6H CXCL3 FLG GJB3 HOXD13 PRDM12 MLIP SHISA9 DCAF12L2 GCLM AKR1C2 CYP4X1 SLAIN1 SCN5A MATN2 IL20RB TUBB2B ICAM2 ATP8A2 NRG2 PKD1L2 KRT6A GAMT SERPINB12 ALDH3B2 SPINK5 ARHGEF33 HMGCLL1 VSNL1 LRRC14B TRIM74 ARRB1 LY6D PPP1R13L ARTN SRPK3 EMILIN3 FOSL1 HGD RHOV TEX15 CILP2 TPRG1 NEURL3 ETV4 FABP4 KLHL13 SCUBE1 ABTB3 HES2 KREMEN2 HGFAC LAMB4 FIGN CIMAP2 FGF19 NOBOX HOMER2 SRCIN1 NR3C2 KLK6 SLC44A5 ZBTB46 C6orf15 KIRREL2 MYH7B FAT4 HTR1E ADGRF4 TJP3 SVOP PLPPR1 CHRM5 C2orf15 KRT34 TMEM171 CPAMD8 CEACAM6 NR5A1 ABCC1 KCNG2 TMEM178A F12 ANXA13 SRXN1 MOV10L1 FUT2 GPC2 DAZ3 IL36A DIAPH2 HTR3A GKAP1 TIGD3 COLGALT2 SDCBP2 HLA-DOB HBQ1 LY75 AMY2A PCYT1B RS1 LONRF2 NLRP2 THBS1 LRP1B PI3 NRG4 BARX2 MDFI CSF1 PHGDH ALDH1A1 CBR1 ANXA8L1 S100A8 AMH SERPINB10 GSTM2 DENND2C H2AB1 TRPV3 RAB6B SLC1A7 POU3F3 TCIM RAET1E WDR97 EGF CARD18 CLDN1 CRIP1 NAPRT RDH16 LIPK PTK6 KCNC1 SYT12 S100A2 BEST3 TIMP4 GPR25 GREB1L TMEM132D FRAS1 GABRQ SLC38A5 LIMCH1 ATP2A1 AGER DPP4 EPHA7 CAPNS2 RET PSAT1 CPA4 SUSD5 BCHE KCNH5 KPRP CLIP4 ALOX15 TMEM45A NLGN1 R3HDML SMIM10L2A ALDH3B1 S100A12 NHERF1 KLK14 LIX1 TSBP1 CAPN8 HAPLN2 TFRC STAC2 ADAMTS18 EPGN SYCP2 SLC30A3 FTCD ANXA8 L1CAM GLRX KCNK3 RGS20 GAST NAPSA SH3TC1 GCOM1 TRABD2A TMEM158 RHOF HSD17B3 ME3 SYCP2L TMEM145 KCNH2 LIPG AFAP1L2 KCNMB2 COL9A3 TCHH GPX3 NECTIN4 FZD9 PCP4L1 S100A7A AKR1B15 PLCXD3 LYLDT1 SGSM1 SEC16B PABPC1L ZCCHC12 IYD PPP4R4 SLC52A1 SLC6A17 FAM237A SCML2 CLEC3A ETS1 MACC1 SCG3 BIRC3 SH3KBP1 LRRN3 GSTT2 CALB1 SLC6A15 CCDC68 KLK10 OPRD1 FGFBP1

Column: can-22-0948_table_s8_suppst8.xlsx-Table_SY_LungPDX-Unnamed_2; can-22-0948_table_s8_suppst8.xlsx-Table_SY_LungPDX-Unnamed_3
Caption: Click here for additional data file
Genes (1076): MB HMGCLL1 NHERF1 SFTPD DNAAF6 HLA-DOB HOGA1 RBP2 SLC45A2 NRSN1 OPRD1 TMEM145 CAMK2B KRT16 MPP3 SYT15 LAMB4 COXFA4L3 MCAM SCGB3A1 PIPOX CKMT1B NANOS3 SLC22A25 CAPN14 FAM3D ME1 HOXD11 CPB2 PLAAT2 HNF1A SPRR1A RGS20 FOSL1 HS6ST3 GRIA2 TBX6 ENTPD3 IL25 KIAA0319 MYCL APOC1 PAPLN MAP7D2 ACSL5 KRT40 CA10 ADGRE5 TMEM79 NECAB2 DOC2A NKX2-4 SCN8A PTX3 ATP2B2 LONRF2 SP6 RAB38 SVOP IL36G BDNF ARL4D ATP1A4 IL36A MTMR7 NEUROG1 SLC6A11 OXGR1 DRAXIN BMP7 ALDH3A2 RASSF9 APOC4 MPPED1 CPM COA6 C20orf141 PCYT1B BARX2 FBN3 KRT4 HES6 HBQ1 IL1RAPL2 LYG2 GSTM3 CACNA2D1 FAM90A1 TAFA3 DNMT3B CALB2 RCOR2 KRTAP4-1 ZBTB7C DUOX2 SAMD9 ICAM1 SH3TC2 PIANP GPD1 BCL2L14 ARRB1 SLITRK5 FUT2 MELTF TCF7 TMPRSS11D SH3GL3 CLDN1 TRPV3 ZG16B RNFT2 KRT83 SLC4A9 LYPD2 COL25A1 EPHA7 SMIM10L2A S100A4 RAPGEFL1 CCDC190 CIMIP5 LIN28B TESC TUBB4A SOX2 TFRC PANX2 VAV3 SPRR2A METTL27 KCNJ3 DLX1 ADAMTS18 ANXA13 HGD ABCC8 LIMCH1 BRINP2 KL SDCBP2 ACTL6B RET ABCC2 NRG4 SIM1 NAPSA PRTG PABPC1L LY6D FBXW12 BCHE C9orf43 FLG ABCC1 C6orf15 KCNC1 ZNF738 VWDE HOXD13 FUT3 SLC39A8 LRRN3 GAMT GOLGA6L1 MLIP RP1 ST6GALNAC1 TFF3 SAMD12 ADGRG2 GPR63 AGRP MACC1 ASB2 SLCO1B3 TCHH CLDN16 ABHD1 SOSTDC1 PKD1L2 SMOC1 GPC2 PTPRH KCNMA1 IL20RB GGTLC1 ALDH2 HEPACAM2 ADORA2A FAM178B GJB3 SLC44A5 LRIT2 EPGN PGLYRP4 CFAP251 DNAJC6 ICAM5 GJB6 AKR7A3 CPLX2 CRYGS TMEM255A CDC20B HOOK1 CPAMD8 FBXO2 C8B DMRT3 GSR CXXC5 SLC34A2 TAC3 TNFRSF10D G6PD PAGE4 KNG1 DENND2C GGT7 TUFT1 CYSRT1 CBR3 CLIC2 ALDH7A1 TACSTD2 EGF SCML2 VEPH1 CARD11 CT55 CACNA1A SYDE2 FOXJ1 DACT2 LFNG FAM222A AMZ1 POMC GRIK4 CD274 TRIM16 IL1A MDFI NEFM HAPLN2 CKMT1A LORICRIN ADGRF4 RORC GARIN1B DHRS9 LRP2 FXYD3 SRXN1 IGFBP2 MYH7B BDKRB2 GSTA1 DIRAS2 CACNG4 TXN C10orf90 KRT34 GHRH KRT8 AICDA NBPF4 SCN2B SOX15 TNNC1 GCOM1 SPAG17 FMN2 FGFR3 SPMIP8 GSTA2 FBXL13 FRAS1 CASQ1 GCNT2 DIAPH2 PCP4L1 IFNE ADAMTS14 LCN10 HAL PLA2G12B GDPD2 DPP4 KLHL13 FAM25A SYP TRPM5 FABP5 TMEM171 KRT12 HGFAC ZNF711 MLPH TMEM40 TMPRSS3 SULT4A1 ASNS SLC4A11 RASGRF1 CRYBG2 SAXO5 GPR87 DMKN OR13A1 WNK3 LAMC2 PRPH ARHGEF26 CCK WNT7B PLCH2 CYP4F22 EMB VWA2 PRKX CYP24A1 UBL4B CAPNS2 GALNT13 NKAIN1 P2RY2 DNM3 KRT15 WNT11 PTHLH STOX1 STMN1 SSX2 CNKSR2 FOXN4 DUSP4 SUSD5 TCERG1L SH3RF2 S100A7A MPZL2 SH3BP5 CBS COL9A3 ALOX12B VPS37D SCN9A BPI DSG3 SPINK13 FABP4 ARHGAP29 CHRNB4 ATP2A1 SELENBP1 SLITRK6 PLPPR1 ATP2B1 CARD18 FTCD FOXI2 ACP7 SYNDIG1L SNCB IL17REL CEACAM6 EPHA10 MAP1B IL1R2 CLEC4M TMEM116 GCLM KCP LRRIQ1 HTR1E PCDH10 BSN MYBPC2 HES2 CACNA1B RASL11A KIRREL2 WNT1 SERPINB7 SERPINB12 LCN15 HSD17B3 CYP3A5 BPIFC UGT2B11 SV2A RNF168 TSBP1 SCN4A MEGF9 C10orf62 S100A12 AKR1C1 DGKG MAP2 PIR PLEKHF1 RAB6B CHIA GCLC TMEM158 SLC6A14 HSPB3 EPS8L3 CAPS PPP1R14D LCN2 LGI3 CABYR SLC6A12 FILIP1L NOX5 KCNN4 CLCA2 BRINP3 OVOL1 CPA2 TEX15 SYTL1 AKR1C3 TEX19 DES YBX2 LCE3E SLC29A4 ABTB3 SOX21 BEX1 ANXA8 FAM184A CST5 MYCN DEFB103A TAGLN3 TUBB2B MYOD1 WNT9A SLC16A9 TMPRSS2 ICAM4 APCDD1L GJB5 L1CAM CHST10 CWH43 SH3KBP1 ABCA12 IVL HOXD10 TM7SF2 DLL3 RHOF TMEM156 C8orf34 UCHL1 ASCL4 LIPK MRAP2 C19orf33 NR3C2 BEND4 HTR3A ADAM19 SLC6A2 KCNU1 UTS2 TPH1 ZC3H12A CIMAP2 BNIP5 SLC26A5 GSTT2 PODXL2 NUTM1 NDRG4 ETS1 FOXA1 POPDC3 POU3F3 ST8SIA2 VEGFC SYCP2 SERPINA12 TCIM CYP4X1 TF MOV10L1 TIGD3 TJP3 SLC38A4 AQP3 HOXC8 APOBEC3B NPY4R ZMAT4 S100A14 XKR4 BDKRB1 SH2D6 GLRX DCAF12L2 IYD FIGN LTB4R2 WNK2 MAST1 EHF CALML3 AFAP1L2 KIAA1549 HOXB8 S100A8 KPNA7 PKP1 GRIK5 TMEM74 S100A7 S100A9 SYT12 IL36RN PRL ABTB2 EMILIN3 MYO3A NAMPT ABO KPRP ZIC5 LY6K ITLN2 CRB2 CITED2 QPRT TM4SF1 FGF12 CEL NOS1 SLC7A11 SPRR3 SOWAHA ONECUT1 ART3 NOBOX EPHA2 TTC22 PLEKHB1 ARHGEF4 SBK1 GPR37L1 KIF25 TMPRSS9 FGL1 CYP4F2 GPC6 DEGS2 UNC13D LINGO4 NRCAM APOB LEP NRG2 GDF1 CIROZ PTK6 CAMKV CELSR3 RDM1 GSTM2 SLC16A12 LRRC14B LRP8 VSNL1 RIT1 PTPRR TLCD3B HCAR1 ALPP RAC2 AXDND1 FAM237A ARHGAP33 CGA NGB LYPD3 TGFB2 ABHD4 ANK1 R3HDML ELAPOR1 AQP12B CLDN20 WWC2 MUC16 CLMB SLC22A9 HMGB3 MAP3K15 F12 GPR88 FOXE1 SNX31 ADAM11 TNF CT45A1 SCUBE1 PLAAT1 TXNRD1 TMEM178A GDPD5 NCCRP1 VWC2 ZCCHC12 ABCB6 SAA4 ALDH3B1 CCDC38 BIRC3 SOX6 RAPGEF3 RHCG BEST3 TIMP4 CXCL3 SH2D5 CAPN8 RIN1 KLK7 PHF8 INHBE LY75 CPA4 TPRG1 KRT78 GAST CILP2 RHOBTB2 ARHGEF33 TMEM154 AKR1B15 ATP6V0D2 TMEM45A KRT10 NECTIN4 ZNF750 OSGIN1 RPS6KA6 SEC16B ROR1 ARTN ERN2 RAET1G KCNH2 ALDH3B2 C11orf16 PPP1R3G CATSPER1 LIX1 CHODL DPYSL2 MYOZ1 GSDMC MROH6 PARD6A KCNK3 RGL3 SLC10A6 SGSM1 RHBDL2 IL31RA RAET1E BCO2 MPP4 NLRP2 ABCC6 ATP2C2 KLK10 SPTLC3 UGT1A9 TRIM29 MAB21L4 ATP8A2 PRAME ZNF185 HES5 CHRNB2 HCN4 MT1X SPNS3 SYCP2L SHISA9 LRP1B TMEM229B LIPH CYP27A1 KCNK9 CYB5R2 MUC2 PPM1E GREB1L MYB KLK6 SMAD9 CRIP3 CLIC5 SORCS3 EPHA6 MEX3A TAT TSPEAR C2orf15 PNMT MMEL1 ST6GALNAC2 PPP1R9A AMY2A KEL GPR25 TFAP2D ZNF385B KRT6A SLC52A1 USH1C LIN7A CRABP2 SCG3 NEUROD2 SLC6A15 COL21A1 TGM5 LGALS7 NTNG1 AQP5 SLC2A12 B3GALT1 SLC18A3 C9orf152 ENHO A2ML1 WIPF3 ST3GAL5 FAXC IL38 NEFL FBN2 DRD5 KSR2 BMP5 IL32 HS3ST6 TSPAN12 KREMEN2 PPP4R4 LCE3D ABCA4 SBSN CYP11A1 EPHB3 TALDO1 UGDH BEAN1 MSI1 SLC2A6 KCNJ11 SERPINB5 SLC1A7 MKRN3 TMPRSS11F S100A2 NSG1 TEKT2 HOXB9 GABRG3 NR5A1 ZBTB46 ULBP2 P2RX2 ADAMTS19 LETM2 DMRT2 UCN3 PTPRZ1 KRT27 ADGRV1 CD177 PRSS22 HFM1 NAT2 GCNT3 PLCB4 GPR153 CHRM5 ETV4 PLA2G4D VIPR2 AGXT ICAM2 FGF21 RHOV WASF1 MAGEA9B SFRP5 GAL3ST3 PRSS21 SFN FGFBP1 TRIM72 TNN CLUL1 CPNE6 SEMA3B CAPN13 TRHDE VSIG10L GAS2 SPRR2F SLC22A11 SCIN PGLYRP3 SYT13 ADRA1B INSYN2A FAM153A NKAIN2 SLC8A2 COCH CXCL2 DSC3 PPP2R2C AGR2 KRT13 PTGS2 WNT4 DEFB1 NMU EREG DEUP1 CLEC3A RGMA PPP1R1A TNS4 SCGN AGER NR0B2 ENO3 FOXA2 FZD9 PDX1 SLC35G1 SRCIN1 CFAP144 SLC22A2 CA3 PRDM12 TMPRSS4 SLPI GPLD1 GRB14 ATRNL1 RAET1L COLGALT2 SLC7A2 GALNT5 FOLH1 ERAP2 TMEM132D SLC38A5 SHH TRIM7 SLC9A2 DCT ACKR2 GKAP1 CCNJL FUT9 FAM174B KLK14 B4GALNT4 SLC30A3 TENT5B FAT4 HPGD MYT1 MALL FST PROX1 PGD CNIH2 BANK1 EXOC3L4 LGALS1 PITX1 CLU RAPSN VGF TRIM74 EPS8L1 RIMKLA ZNF114 HLF HIF3A RDH16 GPX3 PDZK1IP1 ARHGEF35 FRRS1L DAZ3 SERINC2 FBXW10 ICA1 SRRM3 MNX1 LYLDT1 ALDH1A1 VASH2 RBP1 KPLCE NXPH3 PLSCR2 AKR1C2 PHGR1 CCND1 RHOD PHGDH WDR97 STAC2 GRIN2C ABCC3 OTP CRIP1 WNT2B CSF1 KCNMB2 ABCA3 MAP1LC3C FGF19 ABCC5 MUC4 SH3TC1 ZSCAN1 ZBED2 ZIC3 HS6ST2 POU3F1 B4GALNT1 NOSTRIN GALNT14 INAVA MOGAT2 DLX5 SERPINB1 EVPLL CCSER1 DCHS2 TMSB15A RIPPLY3 FADS6 OR11H4 MTARC1 RTBDN LEFTY2 CCDC68 FOXE3 THEM5 ALDH3A1 PI3 SERPINB10 XDH KCNH5 MAFG SULT2B1 ZNF280B ADTRP SPSB4 FOXD3 RP1L1 QRFPR KIF5A ANKK1 SEMA4B SCGB2A2 SPDEF RAB3B VSTM2L FAS RADX BCL2L10 MIA PRSS27 PRDM13 TERT ANXA8L1 LIPG NWD2 MYEF2 CALB1 HSPA2 EVA1A DLX6 IGFL1 IGFBPL1 TRABD2A NQO1 GNA15 AMH MATN2 SLC6A17 OTOP3 PLCXD3 CCBE1 STARD5 HOMER2 KCNK5 HOXB1 RAB42 ALOX15 SACK1A RBP7 ME3 GABRQ PTGER1 SRPK3 NPPA KCNH6 CTXN1 SLAIN1 MAGEA6 PLEKHN1 NLGN1 CYP1A2 PTGR1 PSAT1 FAT3 SPINK5 PPP1R13L SLC38A8 PCSK1N SCN5A KCNG2 PIP GRHL3 S100A16 ITGB6 H2AB1 PCP4 CLIP4 NEURL3 KCNH8 NAPRT PROM2 PDIA2 PGCKA1 PACSIN1 TESMIN EPS8 COX6B2 LRRN4 MUC20 CBR1 FGF13 LY6H GJB4 THBS1 SCARA5 RAB27B PERM1 CDSN ARSF RS1 FSD1

Column: can-22-0948_table_s7_suppst7.xlsx-supp_5_luad-Supplementary_Table_S7_LUAD_Template_Genes
Caption: Click here for additional data file
Genes (748): PTX3 TGFBR3 IGF2BP3 ICAM5 IGFN1 CHIA CFAP70 C20orf141 UBE2C PIK3C2G SORCS1 AMZ1 PER3 DNAH12 LRP1B STMN3 TERT KIF18B ATP6V1B1 CYP1A1 SCGB2A1 ODAD1 ARTN DNAAF6 LCN2 SACK1F PHGR1 TLCD3B TMEM132D HOXD10 PTPN13 EDAR BMP7 SCT PROC GPT SCN8A PTHLH AKR1C3 OSGIN1 ATP1A3 DCBLD2 CATSPER1 FURIN GPT2 GNG4 ZNF486 KRT27 MSMB DLL3 HTR2C COL21A1 MT1G OSR2 PTPRH MIA CHST5 UCHL1 PIMREG GPR19 SCN1A FGL1 KSR1 EREG CDKN2A ERO1B ODAD2 RPS4Y1 TMPRSS2 TK1 INSYN2A ZFY ABCA4 MAP7D2 SPAG6 MAST1 ZNF804A YBX2 PLA2G4F PRAME SEMA3A DHRS9 MCM10 DEFB1 CDC20 LIPK PGCKA1 C8G SYNDIG1L CIBAR2 DNAI3 CPA4 TNNI3K ZBTB7C PRRX2 SLC5A12 ITLN2 OLIG1 CDKN3 POPDC3 S100A5 CARD14 KCNJ11 GPR35 STYXL2 SLC60A1 ADGB TGM5 TTLL6 HOXD1 TEX19 DOK4 VWDE SRARP ADGRV1 PDX1 FAM3D IGF2BP2 SPATA18 RIC3 ACADL MYBPHL RIIAD1 ERBB4 ST3GAL5 VGF CDH3 ISX SYT12 FOXA3 DYNLRB2 AQP3 TRIP13 UNC93A ABCB6 KRT6A CENPI SYNGR3 MAB21L4 CLXN DIRAS3 ANXA13 NCMAP SLC13A2 STEAP1 LCN12 LAMC2 TRIM9 G6PD PLAC8 CD164L2 ABCC6 FAM222A ZBBX C1orf116 CCK OBP2B PLA2G4A GSTA1 IZUMO2 TAFA3 PBK PHYHD1 HNF1A SH2D5 CRYBG1 SLC44A4 SHOC1 DACT2 IL20RB R3HDML BICDL1 FAM9B ITPKA LGI3 IL1A TMEM163 PLA2G3 POU6F2 UCK2 GDF15 IVL CHGB ITLN1 GOLGA6L1 KLK10 CHRNA5 LOC124900286 CABYR CKAP2L HJURP GPC6 RHOV C2CD4D HMGA2 AKR1C2 ZNF114 SLC45A4 EFCAB12 VGLL1 TUBB3 ITGB8 GGT6 STAC2 TSACC SNX30 SHOX2 SGK2 CEP55 KLK11 FSCN1 NAPSA ATP8B1 ATP8A2 S100A2 PCSK1N CES3 IGSF9B COLGALT2 ITGA2 GALNTL6 EIF1AY NECAB2 DDN FOXI2 FOXN4 IGFL2 NDC80 TMEM171 CHRDL1 RSPH1 CKMT1B GJB3 RSPH10B2 ABCC8 LRRN4 APCDD1L DNAJC12 AQP2 AKR1C1 CNTFR SLC7A2 KLK8 DPP4 MAOB GABRG3 GREB1L SELENBP1 ICAM4 CFAP221 DSC3 CDHR4 SH3RF2 GGTLC1 RHBDL3 SLC26A5 FSD1 SLC6A20 MISP VIPR1 DES EXOC3L4 ISM2 CFAP73 NQO1 TPPP3 CRIPTO BASP1 NKX2-8 SYT16 CENPE MYOZ1 ZIC2 CLEC4F STAG3 LRAT TACC2 SLCO4C1 MAGEA4 MUC6 DRC3 KIF15 GNMT AGR2 GCLC LY6D RASD1 CBX2 NMU CPLX2 MSI1 GABRG2 PHOX2B TRPM5 DRC1 MMD TMT1B ANGPTL7 C5orf34 MYH2 NEXMIF TAF7L HYCC1 SLAMF9 INHBE RDM1 WDR72 SPINK5 SOSTDC1 SERPINB7 RRAD CPE NUF2 DLX2 RAD54L GAL MFSD2A TESMIN HACD1 SPRR2A CALHM6 THEM5 TTC29 RYR1 FRMD5 MYBL2 SEMA3C AREG LRP2 UGT2B28 C7orf57 PTPRZ1 ZBED2 CLTRN MAGEC1 C6orf15 ACSS1 NT5C1A MET MELK ENO3 SLC16A9 SEC11C TAT RTBDN CCDC33 BMAL2 CASKIN1 NEIL3 IL1R2 SHC3 MYBPC2 UCN2 ZMYND10 EYS HOPX SLC26A4 HOXA1 TRIM72 SCN9A PRMT8 ST6GALNAC1 SEMA4G SLC16A1 AQP5 AKR1E2 IGSF10 FBN2 TMEM270 CLCA2 MLLT11 IL36RN KRT16 RGS20 LAMP3 NKX2-3 PCDH20 USH1C CDC45 SMOC1 SPMAP2 HOXC10 CLCNKB ACOXL DPF1 SPINK4 TMEM158 CGA TMPRSS11D KCNN4 PI3 ANLN C11orf16 SPINK13 NRK DLX1 EFCC1 TTC39C ALPP ME1 DLEC1 FBXL13 CFAP144 PRICKLE4 CYP24A1 FAM149A CIT CFAP77 FGFR3 PRR15L PLIN5 SAA4 FGFBP1 TBX15 AMOT CAPN14 AQP7 PDZD7 HGD SRXN1 CHRNB4 S100A7 SLC39A8 ARHGEF4 DLGAP5 ANGPTL3 SLC6A17 SEC14L3 CIP2A TMEM156 TNNC1 F2 ECRG4 PFN2 SLC15A2 KRT4 MTFR2 HMGB3 UGT2B11 SCARA5 SCNN1G SLC5A2 AQP6 CRABP2 MUC16 BHMT ELOVL6 HPX LBP H2AC25 BNIP5 WNT11 EDN2 KIF4A RGS22 UGDH VWA3B MAP2K6 RUMY4 WNT10A TDRD5 PLLP PITPNC1 DUOXA1 CACNA1D CENPK FRMD6 CPAMD8 FGB PGBDF MAL SHH DIPK1C PLPPR1 CGREF1 RGS10 RHOBTB2 FOXA2 TENM1 ANKRD66 CAPN8 ZFP42 SHCBP1 BRIP1 TPX2 TINAG SLC7A4 RTL3 LGALS1 ELAVL2 SRMS ASRGL1 VAX2 RAP1GAP KRT83 KLRC2 STRIP2 CALB1 TMED6 AKR7A3 CXXC4 C9orf152 VIPR2 SCNN1B PACRG ADAM2 SLITRK3 SULT1C2 C12orf56 LRRC18 TC2N UCN3 CABCOCO1 RDH10 SPMIP6 RND3 ACSM3 ERICH5 GAS2L2 TTR S100A8 TCEA3 RSPH4A PRRT2 MME MMEL1 CTSV PPP2R2C PITX2 CACHD1 CXCL14 EPS8L3 CD109 C8orf34 PCDH15 ULBP2 MAP3K19 MCUB GAP43 TUBA4B DNAH7 SPHK1 FBXO32 LRRC31 GCNT3 GNGT1 DRD5 PPP4R4 CBY2 HAL TFF1 ARSL CFAP107 SLC16A14 L1CAM FGF5 CENPA C5 KCNQ5 NRG4 CLU SPTSSB POU2AF2 CTSH SLC18A3 ANXA1 PCDH7 TXNRD1 PDLIM4 HDAC9 TGFB2 HOXC11 GPR87 FAS NKAIN2 MAP3K15 ABCA3 ALDH3B2 MT2A DHDH TEX15 GPR88 NDRG2 ADSS1 MALL MAGEA3 PLEKHH1 ELAPOR1 LY6K ERN2 SYT7 SBSN TRIM50 ALDH3A1 PIR PDE4D CD274 HNF4A GJB6 CBR1 CPB2 FAM228A FAM184A GPM6A SGO1 DEPDC1B TNNT1 SLC9A2 SLC1A7 TCIM NR0B2 STEAP1B VEPH1 ATP6V0A4 CEACAM6 TESC IGFBP2 SLC7A11 GFRA3 SAXO5 MYBPH NPC2 IL37 MAPK10 MARK1 PRSS12 ZIC5 CLIC5 AZGP1 RFX8 P2RY6 TSPEAR FXYD4 FHOD3 PHLDB2 IL11 KCNT1 SYCE2 SPC24 TMEM190 IYD SEZ6L2 SYT13 COXFA4L3 LYPD5 ZNF750 MTARC1 EME1 CFAP91 DUSP4 DNAH6 COL25A1 EPHA4 IRS2 KIF2C HOXC9 WDR38 DMC1 AMY2A ATP2C2 KCNK5 ATP7B RIMKLB SLCO1B3 DIAPH3 UNC5D RASGRF1 CAPSL SLC16A11 SPEF1 CACNB4 EFHB MAGEA9B IGF2BP1 GLTPD2 APOBEC3B SCN4B DMBX1 MGAT5B ABCC2 CKMT1A CLSPN PRR11 KIF12 BEX2 FOSL1 TMEM232 ESYT3 PLA2G10 MELTF BIRC5 DSG1 KSR2 CA10 RUMY1 FMO5 DEPDC1 ZNF385B FADS6 XK SERPINB5 SAXO2 HPGD GLB1L3 EXO1 TEKT2 KREMEN2 SFRP5 GREB1 PKD1L2 DNAAF1 SPMIP8 LIF ABO SYT15 USP9Y ALOX15 LRATD1 MT1X RCOR2 CFAP90 SLCO1A2 SLC34A2 CALB2 CHRM1 GULP1 CA3 KYNU ZDHHC11 ALPG FANCB DNAI1 LGSN ASPNAT MUC4 ADGRF4 GSTA2 TFF3 MORN5 EFCAB6 ACP7 DLX3 PRKAA2 NSG1 KCNK9 HCN2 GALNT4 CILP2

Column: can-22-0948_table_s7_suppst7.xlsx-supp_5_luad-Unnamed_2; can-22-0948_table_s7_suppst7.xlsx-supp_5_luad-Unnamed_3
Caption: Click here for additional data file
Genes (747): CLTRN IGF2BP1 NDC80 GLB1L3 LGI3 DIAPH3 FOXN4 CABYR POU6F2 TFF3 EXO1 LIPK CFAP73 CKMT1B GAL SEZ6L2 ADGRF4 PIK3C2G H2AC25 SERPINB5 TERT VEPH1 MAGEA3 CALB2 TFF1 SLC45A4 ZIC2 CTSH POU2AF2 RFX8 SPINK4 LRRN4 VGF SLC7A2 PRRT2 HPX SELENBP1 SFRP5 PDE4D ITLN2 HYCC1 PLAC8 TCIM TENM1 TAT ST3GAL5 VAX2 DNAI3 SHH SBSN ISX CHGB DRD5 KLK8 TLCD3B SLC18A3 GNGT1 TINAG SYT7 ABCB6 TUBA4B ASRGL1 MUC16 CES3 ISM2 SH2D5 DDN FRMD5 DLX3 ITPKA TMEM156 CLU NSG1 ODAD1 CLIC5 MELK C2CD4D MMEL1 TRIM9 CHRNB4 UCK2 SLC60A1 LBP ABO MAP7D2 IVL ODAD2 RPS4Y1 IGSF10 UCN2 FAM228A SLC15A2 MALL HOXA1 SLCO4C1 SLC16A14 TESC SCNN1B FAM184A ANGPTL3 CIT DNAAF1 SACK1F SEMA3C BMP7 RHOBTB2 DYNLRB2 STAG3 SPMAP2 PCDH15 NPC2 ALPP SCN1A VIPR2 SLC7A11 GJB3 ERBB4 ESYT3 MAGEA9B CRYBG1 CHRM1 SYCE2 GOLGA6L1 SYT13 ACSS1 KCNK5 WDR72 PGCKA1 SULT1C2 PRR15L CLCNKB SLCO1A2 ABCC6 ELAVL2 C5 DMC1 CLXN ZBED2 GPR87 MTARC1 SEMA3A ARHGEF4 CENPK CEP55 HPGD CFAP70 PTHLH CA10 WNT10A HOXC10 DUSP4 TC2N VIPR1 CFAP144 CIBAR2 CDKN3 IL20RB STEAP1B DES SLC16A1 ASPNAT DUOXA1 DNAI1 GALNT4 SERPINB7 SEC14L3 HOXC9 TXNRD1 AKR1E2 SHCBP1 SPHK1 DLX1 LRP2 WNT11 CXCL14 AQP6 MFSD2A PRMT8 NUF2 TSACC THEM5 NEXMIF CAPN14 KSR2 SLC5A12 GFRA3 ABCC8 TMPRSS2 HAL R3HDML KSR1 S100A7 NDRG2 TPPP3 GCNT3 ENO3 GJB6 NKAIN2 GAS2L2 NMU SLC9A2 RGS22 KRT16 OBP2B ELOVL6 GSTA1 PLPPR1 AREG PCDH7 BEX2 ANKRD66 ATP8A2 ZFY ARTN C20orf141 C9orf152 CLSPN C7orf57 LCN2 RHBDL3 RUMY4 ERO1B UGT2B28 CCDC33 HTR2C CASKIN1 TTC39C MTFR2 ACOXL TMEM171 CFAP77 ZBTB7C GPR88 SLC7A4 ACSM3 GPC6 SPMIP6 EPHA4 CHRDL1 LYPD5 TNNC1 APCDD1L GULP1 COL21A1 HOPX XK IGSF9B KIF15 HJURP MUC6 TDRD5 ALOX15 ELAPOR1 UBE2C ALDH3A1 ZBBX FXYD4 STYXL2 SRMS USP9Y ATP6V0A4 AZGP1 ADGRV1 DEPDC1B MELTF AQP3 PPP4R4 CXXC4 GLTPD2 RDH10 TTLL6 AMOT FGL1 SEMA4G FOXA2 PTPN13 HMGB3 SLC26A4 IGFBP2 AMZ1 MAP2K6 FSCN1 DPF1 IZUMO2 TBX15 UGT2B11 FSD1 STMN3 CPAMD8 MYH2 IL1R2 PLA2G10 SLC1A7 OSGIN1 GPR19 FAS PLA2G4F YBX2 FMO5 STRIP2 BRIP1 DEFB1 HCN2 SPRR2A KLRC2 LAMP3 DPP4 EIF1AY TMEM232 ICAM4 UNC93A TMEM163 CACHD1 RSPH1 DEPDC1 IL36RN SLC44A4 GREB1L CDHR4 NKX2-3 COLGALT2 CHIA PIR CFAP90 DRC1 CLEC4F ME1 DLL3 DNAAF6 OSR2 TACC2 CATSPER1 PRRX2 KIF12 CENPI DNAH12 CDKN2A TPX2 IRS2 SHC3 GGT6 PITX2 KRT83 PRSS12 DIRAS3 KCNK9 DNAJC12 NECAB2 TRPM5 SRXN1 AMY2A MLLT11 RND3 CD274 RSPH4A ZDHHC11 ITLN1 S100A5 INSYN2A ADAM2 MYOZ1 RASGRF1 CFAP107 MAOB SPAG6 DLGAP5 TMEM158 MIA FOXA3 NAPSA MAPK10 CD109 ITGB8 KYNU CYP24A1 HACD1 AQP5 GNMT SYNDIG1L RUMY1 SLC5A2 PITPNC1 SAXO2 APOBEC3B FBN2 CYP1A1 GAP43 F2 ARSL CBX2 MARK1 DCBLD2 LGSN TMEM270 MT2A FGF5 BICDL1 TTC29 WDR38 NCMAP SAA4 CENPA ADSS1 TESMIN NEIL3 LY6D CGA DSC3 TMPRSS11D PLA2G3 IGFL2 PTX3 KRT6A SLC16A11 CRABP2 ICAM5 MT1X CALHM6 CALB1 FGFR3 ZNF804A PRKAA2 DSG1 MCM10 SMOC1 ATP8B1 ZNF114 ZIC5 ZNF385B SNX30 SPATA18 RGS20 RTL3 PLIN5 PLEKHH1 ZFP42 RASD1 GCLC SPEF1 PHYHD1 ULBP2 GGTLC1 GPT2 FAM9B KIF18B TUBB3 ZNF750 CPE PTPRZ1 CDH3 LIF GALNTL6 BMAL2 RYR1 STEAP1 KRT27 NQO1 FBXL13 KLK10 SLC16A9 DHRS9 RAP1GAP ATP6V1B1 RSPH10B2 ACP7 AKR1C3 TEKT2 LY6K MYBPH SPC24 DNAH7 SEC11C SHOX2 ANLN PRICKLE4 PRR11 PCDH20 SLC26A5 CFAP221 FHOD3 PI3 RIMKLB MYBPHL ABCA4 RTBDN HOXD1 FAM222A GABRG2 SORCS1 PHOX2B MGAT5B UNC5D OLIG1 DOK4 LRP1B CARD14 SOSTDC1 NR0B2 SLAMF9 MCUB MSI1 SLITRK3 IL1A KLK11 ITGA2 HMGA2 CCK MAL MISP ANGPTL7 DLEC1 EDN2 HOXD10 CRIPTO SLC39A8 SCT EYS KCNJ11 GREB1 FANCB S100A2 MORN5 HNF4A SCN9A LCN12 MMD SCN8A ATP7B GPM6A C5orf34 FBXO32 TSPEAR AGR2 MT1G CD164L2 DMBX1 PRAME CACNA1D SCN4B GPT LRRC18 EFCAB12 INHBE EXOC3L4 PPP2R2C GDF15 DLX2 KREMEN2 CENPE ZNF486 TK1 VGLL1 MAGEC1 NRK HGD NKX2-8 IYD CA3 RCOR2 FOXI2 COXFA4L3 STAC2 IGF2BP3 TRIM50 EFHB KIF4A ERICH5 CLCA2 S100A8 ANXA1 FOSL1 PLA2G4A EME1 SGO1 CTSV CACNB4 LRRC31 TAFA3 CPA4 SLC6A20 COL25A1 RIC3 C6orf15 TCEA3 SPMIP8 SHOC1 CAPSL IGF2BP2 DRC3 KIF2C MAP3K19 PHLDB2 HOXC11 BIRC5 CBR1 MET AKR1C2 MYBL2 FAM3D CABCOCO1 DHDH ADGB PCSK1N FGB FAM149A PROC SRARP SLC6A17 AQP2 PHGR1 ST6GALNAC1 PIMREG PDX1 P2RY6 POPDC3 NRG4 C8G TMEM132D CBY2 TEX19 TGFBR3 CDC45 CEACAM6 TEX15 FURIN FRMD6 RHOV TRIP13 PKD1L2 UCN3 SCARA5 RRAD CAPN8 EPS8L3 PTPRH MUC4 TMEM190 ATP2C2 MSMB ECRG4 CKMT1A UCHL1 PACRG VWDE AKR1C1 ACADL ZMYND10 TGM5 DIPK1C ALPG TNNI3K FADS6 BNIP5 MAP3K15 IL11 UGDH KCNN4 USH1C EREG PDZD7 HDAC9 CDC20 MAGEA4 MAST1 CPLX2 SGK2 HNF1A AKR7A3 PGBDF KCNQ5 TAF7L L1CAM MAB21L4 LRATD1 BASP1 LAMC2 MYBPC2 VWA3B RAD54L SYNGR3 CFAP91 BHMT CPB2 GABRG3 ERN2 PDLIM4 LRAT C8orf34 ATP1A3 GSTA2 ABCA3 C12orf56 CGREF1 ANXA13 C11orf16 NT5C1A RGS10 CHST5 KRT4 IL37 PBK TRIM72 TMT1B LGALS1 SPINK13 ALDH3B2 SCNN1G DACT2 RIIAD1 SYT15 EFCC1 SPINK5 CIP2A CILP2 SLC13A2 SH3RF2 TTR PFN2 SAXO5 MME TMED6 GNG4 SCGB2A1 CNTFR GPR35 SYT16 IGFN1 ABCC2 AQP7 SLC34A2 EFCAB6 PER3 SPTSSB TNNT1 KCNT1 DNAH6 FGFBP1 SLCO1B3 SYT12 C1orf116 RDM1 TGFB2 PLLP EDAR CHRNA5 CKAP2L G6PD
